Source: Rummagene, which extracts columns of genes from supplementary tables. Genes are given as human symbols even where the study used another organism, and not in the table's order.

Genes (10): IGSF11, ZC3H12C, ITPR2, ASCC3, VWA8, ADD2, ACKR3, KBTBD8, SLC35B3, ADGRL2
Column: pnas.202421757.nxml-Table_1-Upper_boundary

Genes (10): PTPN1, HUNK, PRDX1, PMCH, FBLN1, NEDD1, ROMO1, ADCYAP1, ASCC3, SLC35F6
Column: pnas.202421757.nxml-Table_1-Proximal_candidate_gene

Genes (7): SLC35F6, ADD2, PTPN1, IGSF11, ROMO1, ZC3H12C, ASCC3
Column: pnas.202421757.nxml-Table_2-Canine_genes

Paper: PMC12684936
